Gene lists read by software from the paper's tables and supplementary files (Rummagene). Names were converted to human gene symbols, whatever the organism studied; row order is not kept.

Genes (19): CCL2, CRP, CSF3, CXCL8, CXCL9, EGF, HGF, IL10, IL13, IL15, IL17A, IL1B, IL2, IL2RA, IL4, IL5, IL6, SERPINE1, TNFSF13B
Column: 12864_2025_11209_MOESM1_ESM.xlsx-Data_S1-Unnamed_1

Genes (34): ADIPOQ, APOA1, APOB, APOE, CCL11, CCL2, CCL3, CCL4, CRP, CSF3, CXCL10, CXCL8, CXCL9, EGF, FGF2, HGF, IFNA1, IFNG, IL10, IL13, IL15, IL17A, IL1B, IL1RN, IL2, IL2RA, IL4, IL5, IL6, INS, LEP, SERPINE1, TNF, TNFSF13B
Column: 12864_2025_11209_MOESM1_ESM.xlsx-Data_S1-Unnamed_3

Genes (12): CAPZA2, CDK5RAP3, CDX1, CHL1, DTX4, FAM110C, GALNT10, H4C3, NKAIN3, NOTUM, OSR1, PARD6G
Column: 12864_2025_11209_MOESM1_ESM.xlsx-Data_S5-Unnamed_5

Genes (8): ANKRD42, CASZ1, CHCHD4, COPS6, DEXI, KRT75, MSH2, SLC13A1
Column: 12864_2025_11209_MOESM1_ESM.xlsx-Data_S6-Unnamed_4

Genes (19): APOA1, APOE, CRP, CSF3, CXCL10, CXCL9, HGF, IFNA1, IFNG, IL15, IL1B, IL2, IL2RA, IL5, IL6, INS, LEP, SERPINE1, TNF
Column: 12864_2025_11209_MOESM1_ESM.xlsx-Data_S10-Unnamed_1

Genes (69): ACD, ACYP2, APOE, ATM, ATP8B4, BANP, BCL2L15, BEST4, CDA, CHD1L, CTC1, CXXC5, DCAF4, DCLK2, DMRT1, HSPA1A, IFNL2, IKZF1, MAGI3, MAX, MGA, NAF1, NKX2-3, NOC3L, OCIAD1, P3H2, PABPC4, PARP1, PML, POLI, POT1, PRDM14, PROKR2, PRRC2A, PSMC3, RAB2B, RFWD3, RPA1, RTEL1, SENP7, SETBP1, SLC2A2, SLC2A9, SLX4, SMUG1, SPOCD1, SRSF9, STAG3, STK31, STMN3, STN1, TCL1A, TEP1, TERF1, TERF2, TERT, TEX9, TK1, TRMT61B, TYMS, UBE2D2, USP7, VIRMA, ZBTB46, ZC3HC1, ZFHX3, ZNF208, ZNF236, ZNF462
Column: 12864_2025_11209_MOESM1_ESM.xlsx-Data_S11-Unnamed_6

Genes (677): AARS1, ABHD16B, ABR, ACACA, ACSF3, ACSL1, ACYP2, ADAM19, ADD1, ADGRL1, ADPRH, AGBL2, AHNAK, AIF1, AKAP5, AMBRA1, AMPD2, ANKRD11, ANTXR2, AOC2, APMAP, APOB, APOC1, ARHGAP26, ARHGEF15, ARID1B, ARID3B, ARID5B, ARMH1, ARMH3, ARRB1, AS3MT, ASB13, ASPSCR1, ATF7IP, ATIC, ATP8A2, ATP8B4, ATXN2, AURKB, AUTS2, AVP, B3GALT5, B3GLCT, BANP, BBS9, BCL2L15, BIN3, BOC, BOP1, BORCS6, BTBD19, BTBD3, BTG2, BTN1A1, BTN3A2, BTNL2, C1orf216, C6orf47, CAB39L, CACNA1C, CACNA1H, CACNA2D2, CACNA2D4, CACNB4, CAMKK2, CAMTA1, CAPZB, CARHSP1, CARMIL1, CARMIL2, CASP9, CATSPERT, CCDC102A, CCDC88C, CCKBR, CCND3, CCR10, CD247, CD248, CDA, CDC42EP3, CDH1, CDH13, CDK10, CDK2AP1, CDK3, CDK6, CDKN1C, CELF1, CEP112, CFAP251, CFAP299, CFB, CFD, CHD1L, CHL1, CHLSN, CHRNG, CHURC1, CIMAP1B, CISH, CLDN25, CLDN9, CLEC4A, CLIC1, CLINT1, CLN6, CLPTM1L, CMIP, CMYA5, CNDP2, CNTNAP1, COL11A2, COPS4, CORO1C, CPEB1, CPEB4, CREB5, CRTAC1, CRTC1, CSNK1D, CSNK1E, CSNK2B, CTC1, CTDSP2, CTDSPL, CTNNBIP1, CUEDC1, CUEDC2, CUX1, CYP21A2, DAB2, DAP, DCAF4, DCAF5, DCLK2, DDR1, DEF8, DEFB132, DGKI, DGKZ, DIDO1, DIP2C, DISP3, DIXDC1, DLL3, DMTN, DNAJC18, DNTT, DOC2A, DOCK6, DPEP1, DPEP3, DPF3, DPP10, DPP6, DRC4, DSC2, DSE, DTNB, DTX4, DUSP14, DUSP3, DUSP6, DYNAP, EBF1, EEIG2, EEPD1, EFCC1, EHD4, EIF2B3, ELL2, ELMO1, ELMO3, ELOVL6, EMILIN1, ENOSF1, ENTPD7, ESRP2, ESRRG, ETS1, ETV4, ETV5, ETV6, EVPL, EXOC3L4, EXOC7, EXOSC7, EXT1, FAIM2, FAM124B, FAM177A1, FAM180B, FAM8A1, FBRSL1, FBXL15, FBXL8, FGF17, FLI1, FNTB, FOS, FOXI2, FPR3, FYN, FZD1, GAB4, GALM, GALNT13, GALNT18, GASK1B, GATD3, GEMIN7, GLI2, GLI4, GLRX, GMEB2, GNA12, GOLGA7B, GOLT1A, GP5, GPX2, GRB10, GRK7, GRPEL1, GSTO2, GSTP1, H2BC5, HACL2, HAS3, HDAC1, HDAC10, HEATR3, HECA, HELZ2, HEYL, HFE, HIVEP1, HIVEP3, HJV, HLA-B, HLA-C, HLA-DMA, HLA-DOA, HLA-DPB1, HLA-DQA2, HLA-DQB2, HLA-DRA, HLA-DRB1, HLA-F, HLA-G, HLF, HNMT, HNRNPF, HOXA2, HOXA4, HOXA5, HOXA6, HOXB3, HOXB7, HOXB9, HOXC4, HPSE2, HSD17B13, HSD17B2, HSPA2, HSPA5, HTRA4, HTT, HYKK, ICAM2, IFI6, IFITM1, IFITM5, IFT172, IGF1R, IGSF11, IKBKE, IL21R, IL40, INF2, INPP4B, INSR, IQSEC1, IRF5, JAKMIP1, JARID2, JAZF1, JSRP1, KBTBD7, KCNA3, KCNH2, KCNH3, KCNQ1, KCP, KCTD10, KDM2B, KIAA0319L, KIAA1549L, KIF26B, KITLG, KLF7, KLHDC7B, KLHL18, KRT18, KRT27, KSR1, LAMB2, LAMC3, LCN6, LDB2, LDHD, LIMCH1, LIME1, LIMS1, LMTK3, LOXL1, LPAR2, LPCAT1, LPGAT1, LPIN1, LPIN2, LRP5, LRRC34, LRRC58, LRRC8D, LST1, LTA, LTBP3, LY6G5C, MACF1, MAML3, MAN2A2, MAP2K1, MAP3K5, MAPKBP1, MBP, MCC, MCF2L, MCF2L2, MED24, MESP1, MFAP4, MGP, MICAL1, MICB, MIEF1, MINK1, MIXL1, MLKL, MLLT3, MLST8, MMEL1, MMP14, MOG, MPIG6B, MPRIP, MTURN, MUC4, MYCN, MYH10, MYOM2, MYT1L, N4BP1, NAA60, NAF1, NANOS1, NBEAL2, NBR1, NCCRP1, NCOR2, NECTIN4, NET1, NEU1, NEURL4, NFATC3, NFE2, NFIX, NFKBIL1, NFKBIZ, NLK, NLRC5, NME4, NOTCH4, NPM2, NR1H3, NRDE2, NRP1, NT5DC1, NWD1, NXPE3, OR4S1, OR4X1, OR4X2, OXT, P2RX5, P3H2, PABPC1L, PARN, PARP1, PBX2, PCDH9, PCGF3, PDE9A, PDZD2, PELP1, PER1, PF4V1, PFKP, PGGHG, PGLYRP2, PHETA1, PHTF1, PIP4K2A, PIP5K1C, PITPNM2, PLA1A, PLD6, PLEKHF1, PLEKHH3, PNMA1, POT1, PPP2R1B, PPP2R2C, PPP2R5A, PPP2R5C, PPT2, PRDM10, PRDM14, PRDM15, PRDM16, PRDM2, PRDM7, PRKAG2, PRKAR1B, PRKCB, PRKCH, PRMT2, PRPF39, PRPH2, PRR15, PRRT1, PRSS23, PSMC4, PSME4, PTBP3, PTCH2, PTDSS2, PTGR2, PTK6, PTK7, PTP4A2, PTPRA, PTPRN2, PTPRR, PXN, RAB15, RACK1, RAD54B, RAPGEFL1, RARB, RASL12, RBM20, RBM46, RBMS1, RCSD1, REM2, RFPL2, RFWD3, RFX1, RGMA, RIPOR1, RNASET2, RNF112, RNF39, RPN1, RPS6KA2, RPTOR, RRS1, RTEL1, RUNX2, RUNX3, RXFP4, RYR1, SAMHD1, SASH1, SBF2, SBSPON, SCD5, SCNN1A, SDK1, SDR42E1, SEC14L1, SEMA3C, SEMA6A, SEMA6C, SFPQ, SFTA2, SH2B2, SH2B3, SH2D7, SH3PXD2A, SHANK1, SHANK2, SHC4, SKOR1, SLA2, SLC10A4, SLC12A4, SLC16A3, SLC23A1, SLC25A28, SLC27A2, SLC2A9, SLC34A3, SLC35G2, SLC39A13, SLC44A4, SLC50A1, SLC52A3, SLC6A3, SLC7A14, SLC7A5, SLC8A3, SMAD6, SMC4, SMYD4, SOCS3, SOX18, SPATA18, SPATA33, SPI1, SPIDR, SPIRE2, SPPL2B, SPTB, SREBF1, SRMS, SSBP3, SSH1, STAMBPL1, STARD6, STARD9, STK32A, STMN3, STOML1, STOX2, SUMF2, SYNDIG1, SYNE1, SYTL3, TAMALIN, TANGO6, TASOR2, TBC1D1, TBC1D14, TBCD, TBX1, TCEA2, TCL1A, TECR, TELO2, TENM4, TERT, TESPA1, TFAP2E, THSD7A, TIE1, TK1, TLCD3B, TLL2, TMC8, TMEM100, TMEM106A, TMEM131, TMEM273, TMEM39B, TMEM40, TNF, TNFRSF6B, TNIP2, TNN, TNNT3, TNRC18, TNXB, TOGARAM2, TOM1, TP53INP1, TPPP3, TPST1, TRAF3, TRAF7, TRAK1, TRHR, TRIM10, TRIM27, TRIM31, TRIM40, TRIM47, TRMT61B, TSBP1, TSC22D4, TSPAN4, TTC7A, TTLL1, TTLL8, TVP23A, UCKL1, UFM1, UNC13D, USP2, VAMP2, VARS1, VARS2, VENTX, VMP1, VPS4A, VWA7, WBP1L, WDR1, WDR86, WDSUB1, WNK2, WNT3A, WNT8B, WWTR1, XPO7, XRCC3, YOD1, ZACN, ZBTB1, ZBTB12, ZBTB20, ZBTB46, ZC3H12D, ZCCHC8, ZEB2, ZFHX3, ZFPM2, ZKSCAN4, ZNF154, ZNF177, ZNF211, ZNF229, ZNF233, ZNF253, ZNF257, ZNF267, ZNF274, ZNF304, ZNF335, ZNF362, ZNF385D, ZNF418, ZNF432, ZNF512B, ZNF518B, ZNF544, ZNF551, ZNF552, ZNF575, ZNF577, ZNF578, ZNF606, ZNF609, ZNF610, ZNF615, ZNF703, ZNF718, ZNF772, ZNF790, ZNF793, ZNF814, ZNF827, ZNF875, ZSCAN1, ZSCAN12
Column: 12864_2025_11209_MOESM1_ESM.xlsx-Data_S12-Unnamed_3

Genes (329): ABCB9, ACACA, ACACB, ACD, ACOT1, ACOX1, ADIPOR1, ADIPOR2, AKT1, AKT1S1, AKT2, AKT3, ALDH2, AP4B1, AP4M1, ARFRP1, ARHGEF40, ARL4D, ARL6IP4, ASB13, ATIC, ATM, ATP2B1, ATP6V0D1, ATP6V1A, ATP6V1B1, ATP6V1C1, ATP6V1C2, ATP6V1D, ATP6V1E1, ATP6V1F, ATP6V1G1, ATP6V1H, BCL2L15, BET1L, BMP8A, BRAF, BTN3A2, C1QTNF4, C4A, CAB39, CAB39L, CAMKK2, CCNA2, CCND1, CD164, CD36, CDA, CELF1, CEP97, CFTR, CHD8, CHKB, CHUK, CHURC1, CIDEA, CIMAP1B, CLIP1, CLK2, COG4, CPT1A, CPT1B, CREB1, CREB3, CREB3L2, CREB3L3, CREB5, CRIP1, CRTC2, CTC1, DCAF4, DCLK2, DDIT4, DEPTOR, DTX2, DUS2, DVL1, DVL2, DVL3, EEF2, EEF2K, EIF4B, EIF4E, EIF4E1B, EIF4E2, EIF4EBP1, ELAVL1, EXOSC6, EXOSC9, FASN, FBP1, FCGR1A, FLCN, FNBP4, FNIP1, FNIP2, FOXO1, FOXO3, FZD1, FZD2, FZD3, FZD5, FZD6, FZD7, G6PC3, GATC, GBP1, GBP2, GBP3, GBP4, GBP5, GBP7, GDI2, GFI1, GLG1, GLS, GRB10, GRB2, GSK3B, GYS1, HLA-B, HLA-C, HLA-DRB5, HMGCR, HNF4A, HRAS, HSBP1L1, HSPA4, IGF1, IGF1R, IKBKB, INSR, IRF5, IRS1, IRS2, KBTBD6, KBTBD7, KRAS, LAMTOR1, LAMTOR2, LAMTOR3, LAMTOR4, LAMTOR5, LIME1, LIPE, LMF2, LONP2, LPIN1, LPIN2, LPIN3, LRP5, LRP6, MAP2K1, MAP2K2, MAP3K7, MAP7D1, MAPK1, MAPK3, MAPKAP1, MAX, MIOS, MLST8, MLYCD, MPHOSPH6, MTOR, MX2, MYADM, MYBPC3, NLRC3, NOTCH4, NPRL2, NPRL3, NRAS, OAS2, OCIAD1, PABPC4, PARP1, PARP16, PARP2, PCK2, PDPK1, PFKFB2, PFKFB3, PFKFB4, PFKL, PFKM, PFKP, PIK3CA, PIK3CB, PIK3CD, PIK3R1, PIK3R2, PIK3R3, PINX1, POGLUT3, POGZ, POLI, POT1, PPP1CB, PPP2CA, PPP2CB, PPP2R1A, PPP2R1B, PPP2R2B, PPP2R2D, PPP2R3C, PPP2R5A, PPP2R5B, PPP2R5C, PPP2R5D, PPP2R5E, PRKAA1, PRKAB1, PRKAB2, PRKAG1, PRKAG2, PRKAG3, PRKCA, PRKCB, PRMT7, PRR5L, PRRC2A, PSEN1, PSMD13, PSTPIP2, PTEN, PVRIG, RAB10, RAB11B, RAB14, RAB2A, RAB8A, RAF1, RFWD3, RHEB, RHOA, RICTOR, RIF1, RIOX1, RIPOR1, RPA2, RPAP1, RPS6, RPS6KA1, RPS6KA2, RPS6KB1, RPS6KB2, RPTOR, RRAGA, RRAGC, RRAGD, RSRC2, SAMD10, SAMHD1, SCD, SCD5, SDE2, SEC13, SEH1L, SENP7, SERPINF1, SESN2, SGK1, SH2B3, SH3PXD2A, SIRT1, SKP2, SLC2A4, SLC38A9, SLC3A2, SLC7A5, SLK, SMPD2, SMPDL3B, SNTB2, SOS1, SOS2, SPTBN5, STAG3, STAT1, STK11, STMN3, STN1, STOML1, STRADA, STRADB, TAGAP, TBC1D1, TCL1A, TELO2, TEP1, TERF1, TERF2, TERF2IP, TLDC2, TNF, TNFRSF1A, TPP1, TRIM59, TRMT61B, TSC1, TSC2, TTI1, TYMP, TYMS, ULK1, ULK2, UNC13D, USP4, UTP18, VARS2, WDR24, WDR59, WNT10A, WNT16, WNT4, WNT5B, WNT6, WNT7A, WNT8A, WNT9A, WNT9B, WRAP53, ZNF100, ZNF257, ZNF429, ZNF493, ZNF708, ZP3
Column: 12864_2025_11209_MOESM1_ESM.xlsx-Data_S13-Unnamed_2

Genes (65): ADIPOQ, ADIPOR1, APOA1, APOB, ARHGEF40, BBS9, BORCS6, CCL11, CCL2, CCL3, CCL4, CPT1A, CREB3L2, CRP, CTC1, CXCL10, CXCL8, CXCL9, EGF, GEMIN7, GFI1, HGF, HLA-C, HLA-DPB1, IFNA1, IL10, IL13, IL17A, IL1B, IL1RN, IL2RA, IL4, IL5, IL6, INF2, INS, INSR, LAMTOR3, LONP2, LPIN1, MAP3K7, MYADM, MYH10, NLRC5, PARP1, PIK3R2, POGZ, PRKAA1, PRMT2, PVRIG, SCD, SERPINE1, SLC3A2, SMYD4, SNTB2, STRADB, TAGAP, TOM1, TYMP, ULK2, VAMP2, XRCC3, ZBTB46, ZNF790, ZNF875
Column: 12864_2025_11209_MOESM1_ESM.xlsx-Data_S14-Unnamed_12

Paper: PMC11771044
